Source: Rummagene, which extracts columns of genes from supplementary tables. Genes are given as human symbols even where the study used another organism, and not in the table's order.

Genes (6): FKBP8, PHB1, PINK1, TIGAR, TOMM20, UBB
Column: jmb-34-11-2362-supple.pdf-3-Unnamed_3

Paper: PMC11637838
